Paper: PMC7781381
Source: Rummagene, which extracts columns of genes from supplementary tables. Genes are given as human symbols even where the study used another organism, and not in the table's order.

Column: pone.0243983.s003.docx-0-
Caption: **S3 Table**  Genes selected using supervised machine learning methods.(DOCX)  Click here for additional data file
Genes (60): ACE, ADAM8, AMIGO2, ANGPTL5, ANKRD2, ARNT2, BAG2, BCAN, C15orf40, CAST, CCN5, CKMT2, CNTFR, COMP, DCTD, DGAT2, ESM1, GAPDH, GHR, GMPS, GRIK1, HS3ST2, HSPB7, IL5RA, KCNC2, LGALS3, LPL, LRP11, LUZP2, MMP1, MMP11, MUSTN1, MXRA8, MYBPC1, MYOZ2, NIM1K, NMRAL1, NXPH2, PGAM1, PHGDH, PPARGC1B, PPP1R27, PPP1R36, PROKR2, PTX3, PVALB, RHOBTB3, ROBO1, RXRA, SHLD2, SLC25A30, SMPX, SPP1, STMN2, SYBU, TLR4, TPI1, UBR3, USH1C, VAT1L

Column: pone.0243983.s001.xlsx-Sheet1-DHX8
Caption: MAX Analysis System [19]. For this, 192 target genes, along with 12 housekeeping genes (**S1 Table**)  Housekeeping and target genes.(XLSX)  Click here for additional data file
Genes (167): ACE, ACOT13, ADAM8, ADPRHL1, ALB, ALKAL2, AMIGO2, AMN, AMY2A, ANGPTL5, ANKRD2, APOA1, APOA4, AQP4, ARHGAP40, ARNT2, ATP6V0D2, ATP9A, BAG2, BCAN, BFSP1, BPI, C15orf40, C1QTNF6, CA3, CA4, CACNA1D, CAMK1G, CAST, CCDC27, CCN5, CDCA7L, CEBPB, CEMIP, CHIA, CKMT2, CLC, CLMN, CNTFR, COMP, CRH, CSRP3, CYBRD1, DACT2, DCTD, DGAT2, DNAAF10, DSG2, ESM1, FABP1, FABP2, FAM120A, FGA, FGB, FGF1, FGF10, FGF19, FGG, FHL1, FNTA, GABRA5, GABRB2, GAPDH, GDI2, GHR, GMPS, GPC3, GRIK1, GRXCR1, HMGB1, HNF1A, HPRT1, HS3ST2, HSPB7, IL15, IL20RA, IL5RA, INSIG1, KCNC2, KPNA7, LAMB2, LGALS3, LINGO1, LMOD2, LPL, LRP11, LUZP2, MAP1LC3C, MAPKAPK3, MARK3, MB, MLANA, MME, MMP1, MMP11, MMP9, MT-ND2, MT-ND3, MUSTN1, MXRA8, MYBPC1, MYH13, MYL2, MYL3, MYO1A, MYOM3, MYOZ2, NAA30, NCAM1, NIM1K, NMRAL1, NRSN1, NXPH2, OCSTAMP, PCDH7, PDE11A, PDE1B, PGAM1, PHGDH, PHKA1, PKD2L2, PPARGC1B, PPP1R27, PPP1R36, PRG4, PROKR2, PTX3, PVALB, RET, RHOBTB3, ROBO1, RRP1B, RXRA, SCD, SCNN1B, SDF4, SDK1, SELP, SHLD2, SLC25A30, SLC35E2B, SLC4A10, SMPX, SPON2, SPP1, STK17A, STMN2, SYBU, TET2, TGFB3, TGM4, TLCD2, TLR4, TLR5, TMEM38B, TMOD1, TNFRSF19, TPI1, TRIM59, TTC9, TTPA, TTR, UBR3, USH1C, UTS2R, VAT1L, XKRX
